Paper: PMC3935923
Gene lists read by software from the paper's tables and supplementary files (Rummagene). Names were converted to human gene symbols, whatever the organism studied; row order is not kept.

Column: pone.0089678.s012.docx-0-Gene
Caption: genes down-regulated by both cell types is presented in Supporting Information Tables S1 and **S2**  Genes that are down-regulated in HNGMT+SB versus HNGMT+DMSO for both MEFs and CFs at Day 3 post-induction. (DOCX)  Click here for additional data file
Genes (10): ITGB5, NUPR1, PDLIM3, SFN, COL5A2, ADAMTSL2, LOX, CCL17, ANGPTL7, NREP

Column: pone.0089678.s011.docx-0-Gene
Caption: and the 11 genes down-regulated by both cell types is presented in Supporting Information **Tables S1**  Genes up-regulated in HNGMT+SB versus HNGMT+DMSO for both MEFs and CFs at Day 3 post-induction. (DOCX)  Click here for additional data file
Genes (15): SCARA3, NECAB1, C1S, LBP, BMP2, SERPING1, GUCY1B1, ANGPT2, SLC10A6, PLN, ADGRF5, PPARGC1A, SLFN5, CCL5, TGFBR3
